Paper: PMC10636641
Gene lists read by software from the paper's tables and supplementary files (Rummagene). Names were converted to human gene symbols, whatever the organism studied; row order is not kept.

Column: pwad028.nxml--Unnamed_0
Caption: remote organs, all of which contributes to the initiation and progression of these diseases (**Tables 1**)  Sensors of microbial components in the intestineTLRTLR2TLR3TLR4TLR5TLR7TLR9NLRNOD1NOD2NLRP3NLRP6NLRP9bNLRP12NLRC3NLRC4RLRRIG-1MDA5–AIM2CLRDectin-1Dectin-2SIGNR3CGAS/STING
Genes (17): AIM2, DCLK3, DHX58, IFIH1, NLRC3, NLRC4, NLRP12, NLRP3, NLRP6, NOD1, NOD2, TLR2, TLR3, TLR4, TLR5, TLR7, TLR9
